Gene lists read by software from the paper's tables and supplementary files (Rummagene). Names were converted to human gene symbols, whatever the organism studied; row order is not kept.

Genes (46): BAG1, SERINC2, AHNAK, TPT1, NHSL3, FAM107B, TRAF4, HSBP1L1, PPDPF, ALDH1A1, AQP3, CAST, HDGF, C19orf33, CLSTN1, SIVA1, DUS1L, RHBDD2, PTPRF, LYPD2, ANXA11, TRIM29, GDE1, BBLN, GUK1, TLE5, C1orf122, TMEM160, MUC1, TP53I11, ACTN4, YBX3, AGPAT2, SYT8, LY6E, EIF4H, KLF5, KRT10, PPP1R14B, C6orf132, HEBP2, BICDL2, RASSF7, TADA3, SSNA1, ALDH3A1
Column: 41392_2023_1511_MOESM2_ESM.xlsx-E6b_Regulatory_unit_top_genes-Unnamed_92
Caption: to various clusters using well-established sets of marker genes (Fig. 3c and Supplementary Data **1**)  Supplementary Data 1

Genes (51): LIPH, OCLN, CCDC80, MACC1, ABCA13, MBOAT1, ST8SIA4, GAN, TACSTD2, PLEKHG7, PLXNB2, FBXO32, RDH10, TMC5, ANKRD36C, MUC4, TXNRD1, MUC21, ADGRF1, ABHD2, SORBS2, CD55, CAPN2, PGM2L1, GCLC, GCLM, UBL3, GPRC5A, RAB11FIP1, MUC1, NPTN, ITGB8, MUC16, TSPAN1, SESTD1, MUC20, IGFBP3, ALCAM, RNF213, PARD6B, ELF3, EPS8, RHOU, MISP, PLAC8, DHRS9, MET, LMO7, CPEB4, DUOX2, CLDN4
Column: 41392_2023_1511_MOESM2_ESM.xlsx-E6b_Regulatory_unit_top_genes-Unnamed_93
Caption: to various clusters using well-established sets of marker genes (Fig. 3c and Supplementary Data **1**)  Supplementary Data 1

Genes (48): GINS2, BEND5, HEY1, SCNN1G, KLK11, SLC35D4, PTGFR, NTS, FMO2, SLC4A4, INSR, GMNN, CDC6, CHP2, SLC16A11, NT5DC2, RASSF9, CYB5A, PCLAF, MGST1, GPX8, CTSC, ASPG, TGM2, CYP2J2, TSPAN8, RHOV, CLCA2, EPHX1, NCDN, ADAM28, CXCL2, TMEM45A, HES4, SERPINB7, CXCL1, FYB2, DUT, C16orf89, MT1X, TENT5C, LMO3, EFHD1, FAM181A, SULT2B1, CXCL6, BMPR1B, ODF2L
Column: 41392_2023_1511_MOESM2_ESM.xlsx-E6b_Regulatory_unit_top_genes-Unnamed_94
Caption: to various clusters using well-established sets of marker genes (Fig. 3c and Supplementary Data **1**)  Supplementary Data 1

Genes (49): CLEC10A, OTULINL, TBXAS1, GNLY, CORO1A, P2RY13, CSF1R, CLEC4A, FCER1A, CST3, HLA-DQB2, RAB32, CD1E, PALD1, ABI3, CACNA2D3, GHRL, RNASET2, POU2F2, CAMK1, CD74, KCNMB1, FGL2, HSPA6, RNASE6, CALHM6, RCSD1, CX3CR1, CD1D, PLD4, HLA-DPB1, SIGLEC10, CLEC4F, LST1, HLA-DPA1, NKG7, CCR2, SLC40A1, PLEKHO1, GLIPR1, LGALS2, MS4A6A, MPEG1, RGS10, MUC7, HLA-DQA1, MEF2C, INPP4A, RGS18
Column: 41392_2023_1511_MOESM2_ESM.xlsx-E6b_Regulatory_unit_top_genes-Unnamed_95
Caption: to various clusters using well-established sets of marker genes (Fig. 3c and Supplementary Data **1**)  Supplementary Data 1

Genes (50): LDHB, ATP5F1C, ATP5F1B, SLC25A5, CD9, TUFM, PRDX2, SLC25A3, NDUFV1, PSMB1, CYC1, NPM1, TUBA4A, ALDOA, RAN, CCT3, GAPDH, PPA1, TECR, ATP5MC1, UQCRC2, KRT8, MDH2, NME1, MYL12B, KRT18, EPHX1, NDUFA12, CKMT1B, ENO1, NDUFA9, ATP5MC3, TPI1, NTS, TSFM, THOC3, EIF3K, MDH1, PRMT1, C1QBP, ATP5F1A, ANXA2, ATP5PB, AKR1C3, ATP5PO, GSTP1, UQCRC1, CDC123, MT1X, EIF4A1
Column: 41392_2023_1511_MOESM2_ESM.xlsx-E6b_Regulatory_unit_top_genes-Unnamed_96
Caption: to various clusters using well-established sets of marker genes (Fig. 3c and Supplementary Data **1**)  Supplementary Data 1

Genes (47): MDM4, CARMIL1, EYA3, SET, TRA2A, C1orf56, SAR1A, THAP5, PPP3CA, APOBEC3C, LIPH, MIDEAS, GIGYF1, CBX6, TSPYL1, WTAP, CTNNB1, PER2, HNRNPH1, R3HDM2, PPP1CB, DNAJC3, CNOT9, RIN2, NUDT19, LETM1, B4GALT1, TPT1, DOCK5, CDC42, B3GNT7, CAPZA1, TMED4, PPP2R5C, TMEM33, APOL2, CDC42SE1, INSR, ATP1B1, RIT1, SDC4, MBOAT1, TOR1AIP2, ANKRD40, PDZD8, CHP1, CTTN
Column: 41392_2023_1511_MOESM2_ESM.xlsx-E6b_Regulatory_unit_top_genes-Unnamed_97
Caption: to various clusters using well-established sets of marker genes (Fig. 3c and Supplementary Data **1**)  Supplementary Data 1

Genes (50): RRBP1, CANX, DNAJC3, PPIB, PDIA3, CCDC167, TMED2, SLC35B1, SURF4, CALR, RAB1A, SSR1, FUCA1, MLEC, SELENOS, OSTC, HM13, HYOU1, TRAM1, SDF2L1, CTNNB1, SEC61G, HLA-B, P4HB, CD151, SUMF2, RPN1, HSPA5, SRPRB, MYDGF, KDELR2, CRELD2, LAMP1, DNAJB11, HLA-A, OS9, LMAN1, BSG, FKBP2, SPCS3, HLA-C, SEC61A1, TMBIM6, HSP90B1, MANF, LRRC59, CALU, TMED9, CD63, PDIA4
Column: 41392_2023_1511_MOESM2_ESM.xlsx-E6b_Regulatory_unit_top_genes-Unnamed_98
Caption: to various clusters using well-established sets of marker genes (Fig. 3c and Supplementary Data **1**)  Supplementary Data 1

Genes (48): TPSD1, SLC18A2, KRT1, ACSL4, GATA2, CDK15, GRAP2, MEX3A, IL33R, ARHGEF6, NSMCE1, LARS2, CATSPER1, IRAG2, KCNH2, RGS13, IL37, LTC4S, HPGDS, EXD3, TESPA1, PTGS1, KIT, SVOPL, CBR3, CXCL14, FHL3, GCSAML, RAC2, SAMSN1, MS4A2, TUBG2, RAB33A, KCNMB1, CPA3, MAML1, KLRG1, SLC45A3, P2RX1, MAOB, VWA5A, NTRK1, MYC, HDC, RHEX, P2RY14, TPSAB1, PIK3R6
Column: 41392_2023_1511_MOESM2_ESM.xlsx-E6b_Regulatory_unit_top_genes-Unnamed_99
Caption: to various clusters using well-established sets of marker genes (Fig. 3c and Supplementary Data **1**)  Supplementary Data 1

Genes (51): PRDX4, PSMA4, MANF, SUB1, IGLL5, OSTC, MEI1, COX7A2, PPIB, ATP5MG, CRELD2, HSP90B1, SEC61B, SAP18, SPCS1, PSMB3, EAF2, ATP6V0B, PSMB7, MIF, UCHL3, NDUFC2, SSR4, PSMB6, JCHAIN, TMEM258, SEC11C, NDUFA6, CD79A, FKBP2, HERPUD1, DERL3, MZB1, TNFRSF17, ISG20, POMP, COPE, COXFA4, RASGRP3, TXN, SEC61G, PIM2, PSMB1, ITM2C, SELENOS, ERH, CD27, SELENOK, PSMA3, FKBP11, H1-4
Column: 41392_2023_1511_MOESM2_ESM.xlsx-E6b_Regulatory_unit_top_genes-Unnamed_100
Caption: to various clusters using well-established sets of marker genes (Fig. 3c and Supplementary Data **1**)  Supplementary Data 1

Genes (47): BPIFB2, KAZALD1, LBH, HDLBP, GOLM1, MIA3, HES4, CREB3L4, RAP1GAP, TOM1L1, CPD, GALE, XBP1, EDEM3, TCEA3, FAM3D, SLC31A1, ADRA2A, RABAC1, GALNT6, MUC5AC, GFPT1, FOXA3, NHERF2, MLPH, TM9SF3, SPDEF, STARD10, KDELR3, TSPAN8, DNAJC10, CLDN22, CDC42EP5, HMGCS2, CREB3L1, CANT1, GALNT7, ANG, TSPAN13, MUC5B, FCGBP, TMEM263, BACE2, PAM, NKX3-1, VSIG2, FAM177B
Column: 41392_2023_1511_MOESM2_ESM.xlsx-E6b_Regulatory_unit_top_genes-Unnamed_101
Caption: to various clusters using well-established sets of marker genes (Fig. 3c and Supplementary Data **1**)  Supplementary Data 1

Genes (41): IFNGR1, SYT6, BMPR1B, MINDY3, SLC12A5, ADORA3, ERCC6L, SLC40A1, GPR82, DTNA, CAPRIN2, ZNF674, CEP350, KATNAL1, RB1, CX3CR1, CCDC157, SIRT1, MS4A6A, GPR34, HNF4G, PVALB, SELENOP, HLA-DQA2, P2RY12, MPEG1, SETD2, NUP107, MORC2, SIGLEC10, INPP5D, HAMP, CCDC171, STIL, TMEM156, KIAA0586, ZNF92, ARHGEF40, SYNDIG1, GAL3ST4, BLNK
Column: 41392_2023_1511_MOESM2_ESM.xlsx-E6b_Regulatory_unit_top_genes-Unnamed_102
Caption: to various clusters using well-established sets of marker genes (Fig. 3c and Supplementary Data **1**)  Supplementary Data 1

Genes (50): HMGB3, DSC3, SLC25A5, APOBEC3B, ENO1, S100A2, CDCA3, TXN, BUB3, TOP2A, HMGN2, KRT5, CDK1, RACGAP1, PTMA, SFN, CKS1B, PLP2, TUBA1C, CENPA, HMGB1, CCNB2, CALML3, H2AZ1, BIRC5, CDC20, CKS2, ARL6IP1, PSMA4, KIF20B, PBK, SUGCT, CKAP2, CDKN3, STMN1, CENPF, KPNA2, TROAP, HMGB2, TUBB, PLK1, UBE2C, CENPW, NUSAP1, NCAPD2, PTTG1, CCNB1, DTYMK, CENPN, GPSM2
Column: 41392_2023_1511_MOESM2_ESM.xlsx-E6b_Regulatory_unit_top_genes-Unnamed_103
Caption: to various clusters using well-established sets of marker genes (Fig. 3c and Supplementary Data **1**)  Supplementary Data 1

Genes (45): AFF3, KDELR3, FCRLA, CREB3L4, RCSD1, TFF1, ACTR3B, RABAC1, H4C3, TOM1L1, DPY19L3, C11orf24, FAM3B, SFTPA1, FCMR, CBR3, FCGBP, ETV1, RASD1, HMGCS2, NCR2, GSTM3, FCRL4, PLD4, GINS1, HHIP, PEBP4, SMIM1, GDF10, NXPE2, ENTPD8, COL4A2, SFTA2, WIF1, MUC5B, GLYATL2, GPR82, NKX3-1, CGREF1, FAM177B, S1PR4, GOLM1, LHFPL7, BPIFB2, FGGY
Column: 41392_2023_1511_MOESM2_ESM.xlsx-E6b_Regulatory_unit_top_genes-Unnamed_104
Caption: to various clusters using well-established sets of marker genes (Fig. 3c and Supplementary Data **1**)  Supplementary Data 1

Genes (48): GLUL, HIF1A, A4GALT, KLF5, YWHAZ, SGK1, TMEM160, LGALS3, ATP1B3, NCOA4, MUC1, SEPHS2, S100A6, PRDX1, HPGD, F3, ASRGL1, PSCA, SQSTM1, APLP2, S100A4, HLA-C, JARID2, LYPD2, CD36, LY6E, GLTP, EPAS1, PIM3, BTG1, TFCP2L1, TMEM165, S100A16, ALDH3A1, TCIM, SAT1, SDCBP2, TPD52L1, PAX7, CTSB, SLC16A3, RAB5IF, PKM, GDE1, SORD, PTPN13, HLA-B, IFI27
Column: 41392_2023_1511_MOESM2_ESM.xlsx-E6b_Regulatory_unit_top_genes-Unnamed_105
Caption: to various clusters using well-established sets of marker genes (Fig. 3c and Supplementary Data **1**)  Supplementary Data 1

Genes (51): RASD1, HMGCS2, ANXA3, GMDS, RAB17, HLA-C, TM4SF1, ANXA1, TACSTD2, MARCKSL1, PODXL2, CHPT1, NDRG2, DDRGK1, MYL12B, CD47, BPIFB2, FOLR1, CLU, LRRC26, FGGY, PDLIM1, FAM3D, NANS, CLDN7, XBP1, LGALS3, SMIM1, PDZK1IP1, RABAC1, COXFA4L3, RARRES1, MANSC1, ARL1, AZGP1, PDIA3, YIF1A, ANG, GLYATL2, NKX3-1, C2CD4D, KRT7, TMED10, TSPAN13, STRAP, CCL28, TMEM59, SRD5A3, MIA, KRT18, SOX9
Column: 41392_2023_1511_MOESM2_ESM.xlsx-E6b_Regulatory_unit_top_genes-Unnamed_106
Caption: to various clusters using well-established sets of marker genes (Fig. 3c and Supplementary Data **1**)  Supplementary Data 1

Genes (43): TMEM213, FIGN, ZC3H12A, GK, DAPP1, RIMS1, QSER1, TIRAP, PPP1R16B, MMP25, LIN52, NPNT, NCOA7, NFKB2, BIRC3, NFKBIZ, MTHFD1L, CLCA2, ANKRD36, ADRB2, PHETA2, SLC26A4, ANKRD36C, MARCKS, CTTNBP2, CXCL6, PGLYRP4, INSR, CSF3, TMC7, TRIM31, CXCL8, PRPF3, FOXF1, DDX60, CXCL3, C3, CXCL2, ADAMTS9, CXCL1, SLC5A8, CX3CL1, CXCL10
Column: 41392_2023_1511_MOESM2_ESM.xlsx-E6b_Regulatory_unit_top_genes-Unnamed_107
Caption: to various clusters using well-established sets of marker genes (Fig. 3c and Supplementary Data **1**)  Supplementary Data 1

Genes (50): HYKK, PERP, AOPEP, PDLIM1, AKR1B1, FHL2, LAMB3, LTBP4, CLMB, CIRBP, TUBG2, ALDH3A1, CBR1, NBL1, PDPN, SULT1E1, MPZL2, EPHB6, RAB34, EFEMP2, BEX2, ATP1B3, WNT10A, PLEKHA1, NT5C, ADH7, ALDH3A2, SMC2, SPRY1, KRT15, TAX1BP3, PRSS23, LGALS3, SERPINF1, TP63, PKM, TSC22D1, ZFP36L2, BCAM, TRIP6, EFEMP1, FBXO2, ZFYVE21, SOX15, TNFRSF18, PJA1, NTF3, ARID5B, DLK2, SNAI2
Column: 41392_2023_1511_MOESM2_ESM.xlsx-E6b_Regulatory_unit_top_genes-Unnamed_108
Caption: to various clusters using well-established sets of marker genes (Fig. 3c and Supplementary Data **1**)  Supplementary Data 1

Genes (40): FAM184A, DNASE1L3, MAPK12, GTF2H2, SLC46A1, ZBTB22, GORAB, KAT2B, CABLES2, KAT6B, SMPDL3B, GTF2H2C, ABCA10, PID1, SHH, MMP23B, CFB, RND2, UGT1A8, FCGBP, PCP4L1, GFI1, DENND4A, DYRK4, BACH1, C1GALT1, SERPINB4, SGCD, INSR, CBX8, TDRD9, ZMYM5, CD70, PEX3, TMEM97, ALDH3A1, LIN7A, TIRAP, ZNF582, HHAT
Column: 41392_2023_1511_MOESM2_ESM.xlsx-E6b_Regulatory_unit_top_genes-Unnamed_109
Caption: to various clusters using well-established sets of marker genes (Fig. 3c and Supplementary Data **1**)  Supplementary Data 1

Genes (49): C1orf116, VEGFA, PER1, GAN, DUSP8, IER3, CCN1, TNFAIP3, ITPKC, NR4A1, DCLRE1C, SIK1, ITGB1, SLC25A25, LOXL4, MAFF, LYPD2, GPRC5A, NR4A2, LDLR, FEM1C, SPOCK2, RDH10, JDP2, DUSP5, BMP3, SORD, WNT7B, IRS2, EPHA2, LIPH, MIDN, TOB1, DUSP4, LYNX1, ADRB1, MUC4, FOSL2, JUND, ETS2, PLXNB2, MUC1, RHOB, SLC60A1, DUOX2, IGFBP3, BCAS1, IRS1, PTP4A1
Column: 41392_2023_1511_MOESM2_ESM.xlsx-E6b_Regulatory_unit_top_genes-Unnamed_110
Caption: to various clusters using well-established sets of marker genes (Fig. 3c and Supplementary Data **1**)  Supplementary Data 1

Genes (51): DSP, CAPN14, SPRR1B, S100A2, SDC1, SERPINB5, DEFB1, JUP, S100A14, NECTIN1, HSPB1, S100A9, RHOD, CSTA, CDC42EP1, SRCAP, SERPINB2, LAD1, TRIM29, CRABP2, LGALS7B, AQP3, LYPD3, MPZL2, PKP1, GJB3, HMGA1, NMU, DSG3, PPP1R13L, KRT6A, IGSF3, EVPL, FGFBP1, RBP1, SPINT1, KRT5, SFN, TMPRSS11D, DAPL1, DSC3, TACSTD2, EMP2, SERPINB13, S100A16, GJB2, PERP, ANKRD22, SPRR1A, KRT6B, CDH3
Column: 41392_2023_1511_MOESM2_ESM.xlsx-E6b_Regulatory_unit_top_genes-Unnamed_111
Caption: to various clusters using well-established sets of marker genes (Fig. 3c and Supplementary Data **1**)  Supplementary Data 1

Genes (51): TMEM231, DYNLRB2, FOXJ1, DNAAF1, LRRIQ1, OSBPL6, CFAP70, ERICH3, SMIM22, CDS1, CAPS, TMT1A, SLC7A2, CCDC17, MAP3K19, CFAP91, ZBBX, ECT2L, BASP1, DNAH12, SPATA6, CDHR3, TMEM232, TMEM67, ABCA13, DNAH6, CFAP100, CFAP90, DNAH7, RFX3, RP1, SPAG6, RABL2B, SAXO2, CFAP54, CFAP43, MUC15, DZIP3, POU2AF1, CFAP251, DTHD1, PROM1, PRR29, DNAH11, RGS22, CAPS2, CFAP73, DNAH3, DYNC2H1, DNAH5, SPEF2
Column: 41392_2023_1511_MOESM2_ESM.xlsx-E6b_Regulatory_unit_top_genes-Unnamed_112
Caption: to various clusters using well-established sets of marker genes (Fig. 3c and Supplementary Data **1**)  Supplementary Data 1

Genes (50): NFE2L2, IER2, LSMEM1, DUSP2, KLF10, NAB2, SDHD, BHLHE40, KL, PPP1R15A, IER5, SERTAD3, CYSRT1, ID1, PLAUR, SOCS3, GADD45B, NRARP, NFKBIA, PIM3, TACSTD2, S100A10, HSPB8, ICAM1, HES1, JUN, EGR3, MPZL2, ADAMTS4, CSRNP1, BTG2, SPRR3, VCAM1, SERTAD1, JUNB, INO80C, EGR1, CD9, CD40, FOS, ELF3, OAS1, NCCRP1, ZFP36, CNFN, H3-3B, ARF6, MAL, DUSP1, TSC22D1
Column: 41392_2023_1511_MOESM2_ESM.xlsx-E6b_Regulatory_unit_top_genes-Unnamed_113
Caption: to various clusters using well-established sets of marker genes (Fig. 3c and Supplementary Data **1**)  Supplementary Data 1

Genes (51): COXFA4, PSME2, DAD1, NDUFS3, ATRAID, KRT18, TUFM, MYL12B, NDUFB3, PHPT1, ATP5PD, NDUFA13, ERH, NDUFB11, ATP5F1C, MGST3, PARK7, DDT, NDUFC2, GSTP1, ATP5PF, PSMB1, TPI1, C1QBP, ATP5PB, CALM2, ATP5MF, SNRPD2, MIF, PSMB5, TECR, NDUFS5, ATP5MC2, ECH1, COX6A1, PPIB, PSMB3, CD63, ETFB, NDUFAB1, SPCS1, ATP5MC3, CUTA, ATP5F1A, POP5, PSMC5, SKP1, ATP5PO, NDUFB9, UBB, PRDX2
Column: 41392_2023_1511_MOESM2_ESM.xlsx-E6b_Regulatory_unit_top_genes-Unnamed_114
Caption: to various clusters using well-established sets of marker genes (Fig. 3c and Supplementary Data **1**)  Supplementary Data 1

Genes (35): DDX55, HLA-G, SACK1B, GTF2H2, MRE11, TNFRSF11B, REM2, DCTN4, BLOC1S5, ADRB2, GDA, SHROOM2, GTF2H2C, TVP23C, PHLPP2, PDE7B, CREBZF, BANK1, DNM1, CXCL1, ENTPD7, ZNF587B, PARD6G, INPP5J, ABCB9, UTY, UCK2, TXNRD2, ZW10, ERCC8, GHDC, DACT2, GTF3C4, ZNF566, SRRM3
Column: 41392_2023_1511_MOESM2_ESM.xlsx-E6b_Regulatory_unit_top_genes-Unnamed_115
Caption: to various clusters using well-established sets of marker genes (Fig. 3c and Supplementary Data **1**)  Supplementary Data 1

Genes (50): NPPC, GJB2, SLC1A5, WNT10A, LAMB3, CH25H, EFEMP1, SLC7A5, COL7A1, PSAT1, KRT15, NTF4, VSNL1, LAMC2, DLK2, SERPINF1, DST, COL17A1, DKK3, ICAM4, SULT1E1, THSD4, KRT17, TSLP, TP63, PDPN, PHYHIP, SNCA, FST, AJUBA, ISLR, FLRT3, ODC1, SPRY1, CDH13, NTF3, RGMA, GSTM3, SMC2, HSPA2, TPRG1, KRT5, LAMA3, ADH7, CYP2W1, FERMT1, TSC22D1, SPOCK3, SNAI2, BCAM
Column: 41392_2023_1511_MOESM2_ESM.xlsx-E6b_Regulatory_unit_top_genes-Unnamed_116
Caption: to various clusters using well-established sets of marker genes (Fig. 3c and Supplementary Data **1**)  Supplementary Data 1

Genes (47): MYH11, SMOC2, BCHE, CAVIN1, DES, HSPB7, CAVIN3, CNN1, CSRP1, CRYAB, MFGE8, TAGLN, SYNM, ACTG2, RCAN2, SPARCL1, SGCA, ACTA2, MYLK, SMTN, SBSPON, CALD1, PLN, ANXA6, SELENOM, FLNA, MCAM, TGFB1I1, TPM2, KCNMB1, PPP1R12A, WFDC1, CAV1, FILIP1L, SYNPO2, PDLIM3, TPM1, SOD3, MYL9, DSTN, EDNRB, PPP1R14A, CRIP2, PDLIM7, NEXN, COX7A1, ILK
Column: 41392_2023_1511_MOESM2_ESM.xlsx-E6b_Regulatory_unit_top_genes-Unnamed_117
Caption: to various clusters using well-established sets of marker genes (Fig. 3c and Supplementary Data **1**)  Supplementary Data 1

Genes (42): PRKX, ZNF443, TRAPPC4, ZNF420, CROCC, ZNF799, C16orf89, CREB3, BEST3, BIK, C16orf54, ARL9, TBC1D17, NEK3, GLIS3, VWA2, EGR1, NPRL2, GRAMD2B, CUTA, DUSP19, C4orf36, TMEM208, ZNF444, FHIT, SLAMF1, SLC27A5, ACAD9, ZNF880, TYW1, RGS7BP, SAAL1, ASF1B, SPRTN, ZBTB14, SCNN1B, ZMYND19, COL13A1, WDR74, NPW, ZNF318, MED6
Column: 41392_2023_1511_MOESM2_ESM.xlsx-E6b_Regulatory_unit_top_genes-Unnamed_118
Caption: to various clusters using well-established sets of marker genes (Fig. 3c and Supplementary Data **1**)  Supplementary Data 1

Genes (47): S100A16, TMA7, PPP1CB, B4GALT5, EIF4G2, UGCG, LASP1, LAMTOR5, SET, ZFAND5, C19orf53, ITGB1, TPT1, KPNA4, HMGA1, MAT2A, BBLN, SERF2, PLEKHB2, PTBP3, S100A14, NAA50, LRRFIP1, SKIL, LARP1, MBD2, CYCS, ATP5MK, UFM1, GUK1, COX8A, CLTC, ZNF207, CMTM6, SH3GLB1, FAM120A, RBM47, OSBPL8, YWHAZ, DDX3X, SFPQ, CAPN2, EFHD2, SRSF2, SAT1, UQCRQ, KRT10
Column: 41392_2023_1511_MOESM2_ESM.xlsx-E6b_Regulatory_unit_top_genes-Unnamed_119
Caption: to various clusters using well-established sets of marker genes (Fig. 3c and Supplementary Data **1**)  Supplementary Data 1

Genes (49): PARD3, PRDX1, HSPA8, AHSA1, KLF4, SAFB, AKR1C2, IL6R, CKB, FKBP4, ALDH3A1, G2E3, PPP4R4, GDF15, CXCL8, DDX3Y, DYRK3, HSP90AA1, HSPA4L, GTF3C3, PSPH, TMEM190, AKR1B10, ADPRS, NQO1, PTOV1, DNAJA4, SCPEP1, NEU1, HSPA1B, SERPINH1, CCL3, DNAJB4, HSPD1, HSPH1, HSPA1A, PPID, UBB, PRRX2, SLC22A16, GADD45A, DOCK1, DNAJB1, AHNAK2, DHX9, DNAJA1, FBXO2, UBC, TNFSF14
Column: 41392_2023_1511_MOESM2_ESM.xlsx-E6b_Regulatory_unit_top_genes-Unnamed_120
Caption: to various clusters using well-established sets of marker genes (Fig. 3c and Supplementary Data **1**)  Supplementary Data 1

Genes (51): OLFM1, TMEM255B, ROBO4, NPDC1, AVPR2, GIMAP7, SNCG, ITM2A, NOSTRIN, TACR1, CLU, CD79B, CFI, TFPI, IGFBP4, FKBP1A, FAM13C, NRN1, GIMAP1, S100B, PLVAP, MEOX1, JAM2, GNG11, RBP7, COL15A1, ADM5, IGFBP7, CLEC14A, CD34, ENPP2, PRCP, ID3, CRISPLD1, ESAM, IL3RA, AQP1, CYTL1, RAMP2, ACKR1, SPARCL1, TM4SF18, ENPP1, TSPAN7, ENG, FMOD, MFGE8, VWF, SCRG1, COL9A3, GPR146
Column: 41392_2023_1511_MOESM2_ESM.xlsx-E6b_Regulatory_unit_top_genes-Unnamed_121
Caption: to various clusters using well-established sets of marker genes (Fig. 3c and Supplementary Data **1**)  Supplementary Data 1

Genes (44): EIF2A, EIF3K, CIRBP, SLC25A6, ZNF90, AHCY, EIF3L, RPSA2, EIF3D, PLP2, NOP53, EIF3F, CASK, MT1X, NPM3, PABPC1, EIF3H, MTRFR, IMPDH2, EIF3E, EIF3G, NT5C, LETMD1, COMMD6, CCNB1IP1, EIF4B, EEF1D, UQCRH, NPM1, EEF1A1, NOB1, FBL, KRT5, HNRNPA1, NACA, RHOC, LDHB, IGBP1, EEF2, CDK4, GAPDH, RACK1, BTF3, EEF1B2
Column: 41392_2023_1511_MOESM2_ESM.xlsx-E6b_Regulatory_unit_top_genes-Unnamed_122
Caption: to various clusters using well-established sets of marker genes (Fig. 3c and Supplementary Data **1**)  Supplementary Data 1

Genes (48): TM9SF3, MUC1, MUC4, ZBTB7A, MUC16, RNF115, DHCR24, ARHGAP1, F3, DUS1L, MMP24OS, ANPEP, GALNT12, S100P, RNF145, RDH10, KIF1C, MUC5AC, MAL2, CAPN5, CDC42EP5, DDR1, CACFD1, ABLIM1, GABRP, GNE, LYPD2, SYTL2, MLPH, NR2F6, BPIFA2, ARFGAP1, FOXA1, KCNE3, HEBP2, GOLM1, QSOX1, LAMTOR5, TMC5, RAB37, GUK1, EFHD2, CEACAM5, B4GALT5, SLC37A1, PSCA, SCIN, STARD10
Column: 41392_2023_1511_MOESM2_ESM.xlsx-E6b_Regulatory_unit_top_genes-Unnamed_123
Caption: to various clusters using well-established sets of marker genes (Fig. 3c and Supplementary Data **1**)  Supplementary Data 1

Genes (49): BAG1, ATP8B1, LIMA1, RNF115, LRATD1, FAM107B, ELF3, S100P, ZBTB38, C1orf21, ZC3H11A, YWHAZ, LAMTOR5, CUX1, IRS2, ARHGAP32, SAT1, FOSL2, S100A14, VEGFA, KIF1C, AFF4, GULP1, CP, INAVA, HMGA1, ERBIN, CCDC186, SYTL2, IER3, MIDN, VPS4B, S100A16, ZBTB7A, F3, BHLHE40, BMP3, TM9SF3, KAT6B, CXXC5, ERBB3, NET1, KLF3, STARD10, KIF13B, PSCA, PRSS23, TC2N, VSIG2
Column: 41392_2023_1511_MOESM2_ESM.xlsx-E6b_Regulatory_unit_top_genes-Unnamed_124
Caption: to various clusters using well-established sets of marker genes (Fig. 3c and Supplementary Data **1**)  Supplementary Data 1

Genes (51): FOSL1, GJB2, PRSS3, SERPINB2, S100A2, KRT6A, COL17A1, KRT17, FST, HR, KRT23, SLC7A5, LAMC2, DUSP7, CLMB, UCK2, SERPINE1, SPRR1B, ITGA2, S100A16, ARHGAP27, CDH11, CITED4, TINAGL1, LGALS7, SFN, ODC1, ITGB4, CLTB, SPHK1, TNFRSF12A, FAM110C, LAMA3, KRT6B, HMGA1, MICALL1, S100A14, LAMB3, PKP1, SERPINB5, LYPD3, TNS4, MDFI, FERMT1, GJB4, DSG3, ITGA6, TGM1, HBEGF, SPRR2A, DSC3
Column: 41392_2023_1511_MOESM2_ESM.xlsx-E6b_Regulatory_unit_top_genes-Unnamed_125
Caption: to various clusters using well-established sets of marker genes (Fig. 3c and Supplementary Data **1**)  Supplementary Data 1

Genes (50): MUC1, ECM1, CCNG2, TRIB2, SCEL, VSIR, RALA, SPINT1, MXD1, PPL, TMPRSS11A, TMPRSS11D, KRT80, KRT78, ACTG1, HSPB8, EPS8L1, TP53INP2, PITX1, KRT13, NIBAN2, NCCRP1, SPNS2, TRIP10, SPRR3, MALL, SDC1, PARD6B, A2ML1, LMO7, ZNF185, MAB21L4, TMPRSS11E, TMBIM1, MAL, PLIN3, AQP3, PRSS27, TMPRSS2, CLDN1, C6orf132, AIF1L, CLDN4, SMIM5, ANXA9, EMP1, GPRC5A, S100A16, ADGRF1, JUP
Column: 41392_2023_1511_MOESM2_ESM.xlsx-E6b_Regulatory_unit_top_genes-Unnamed_126
Caption: to various clusters using well-established sets of marker genes (Fig. 3c and Supplementary Data **1**)  Supplementary Data 1

Genes (51): HMMR, ANLN, MXD3, PIF1, NDC80, ARL6IP1, H2AZ2, KIF20A, KNL1, CENPE, CENPA, TOP2A, ARHGAP11A, TUBB, CKAP2, CCNB2, CENPF, NUCKS1, UBE2C, AURKA, ASPM, SGO1, NUSAP1, CKS2, NEK2, HMGN2, TROAP, KIF2C, CENPW, CDCA3, ECT2, HMGB2, DLGAP5, NCAPD2, GPSM2, SGO2, PTTG1, FOXM1, DEPDC1, BIRC5, CCNB1, TUBA1C, TPX2, H2AZ1, SMC4, STMN1, KIF20B, CDKN3, CKS1B, MKI67, GTSE1
Column: 41392_2023_1511_MOESM2_ESM.xlsx-E6b_Regulatory_unit_top_genes-Unnamed_127
Caption: to various clusters using well-established sets of marker genes (Fig. 3c and Supplementary Data **1**)  Supplementary Data 1

Genes (38): SLC10A5, ZNF443, CCDC77, CRHBP, CD101, ANGPTL5, CTPS1, ZNF799, SOCS2, EEF1AKMT1, SLC13A4, PDGFB, FASTKD2, PLOD1, CXCL12, STXBP1, NPRL2, SCN1B, SRSF10, MAG, COL4A6, NREP, CCL27, TOP1MT, SSX2IP, CASP12, CDR2L, TUBB2B, ZNF366, SRRM3, GALNT9, CDC7, UGT3A2, SAP30, FGF7, ZC3H10, XRCC2, DDIT4L
Column: 41392_2023_1511_MOESM2_ESM.xlsx-E6b_Regulatory_unit_top_genes-Unnamed_128
Caption: to various clusters using well-established sets of marker genes (Fig. 3c and Supplementary Data **1**)  Supplementary Data 1

Genes (47): MUC5B, PTGFR, MUC5AC, MAGED2, CRYM, STRA6, PKIB, ENTPD8, ZNF467, GPX8, HES4, SPDEF, XBP1, KLK11, FOXA3, CYP2J2, MYO1B, DNAJC10, PPP1R1A, ODF2L, NHERF2, RBPJ, SACK1D, TMEM92, FAM177B, CLCA2, ADRA2A, SCNN1G, ANG, TSPAN8, GALNT6, GALNT7, UCP2, CHP2, TMEM45A, C16orf89, MUC2, CREB3L4, SLC35D4, SEC62, CAPN8, CREB3L1, TGM2, VSIG2, KAZALD1, PDE8B, ALPL
Column: 41392_2023_1511_MOESM2_ESM.xlsx-E6b_Regulatory_unit_top_genes-Unnamed_129
Caption: to various clusters using well-established sets of marker genes (Fig. 3c and Supplementary Data **1**)  Supplementary Data 1

Genes (47): CD6, KLRD1, CD3G, CD8A, CD7, TMEM200A, ARHGAP45, GZMA, FASLG, PYHIN1, CTSW, CISH, LCK, CD2, PGLYRP2, CCL5, LAG3, SLA2, IL2RB, TBC1D10C, CXCR6, IL32, APBA2, THEMIS, RGL4, TRAF3IP3, NMUR1, GRAP2, CXCR3, CD3E, CYP2U1, UBASH3A, CD8B, CORO1A, GZMH, ITGA1, ZNF683, ZAP70, CD3D, PTPRCAP, GZMM, PTPN7, ACAP1, ITK, NKG7, SIT1, KLRC1
Column: 41392_2023_1511_MOESM2_ESM.xlsx-E6b_Regulatory_unit_top_genes-Unnamed_130
Caption: to various clusters using well-established sets of marker genes (Fig. 3c and Supplementary Data **1**)  Supplementary Data 1

Genes (49): EIF1, HLA-C, NINJ1, STK4, NACA, REL, PTMS, IFI16, CARD19, CFL1, ATF6B, H3-3A, OSTF1, FAM3B, RBM3, PRSS23, EEF1A1, TSHZ2, TNFSF10, CREM, NOP53, ANKRD12, SOX15, TXNIP, LIMA1, TMEM9B, PCP4L1, RIC3, ASRGL1, C9orf78, KLF5, TPT1, TNFRSF18, HLA-A, KMT2E, RPIA, PTN, HLA-E, PERP, EPAS1, TRIM7, CYRIB, PLLP, VAMP2, BTG1, NFKB1, DDIT4, ARPC2, PNRC1
Column: 41392_2023_1511_MOESM2_ESM.xlsx-E6b_Regulatory_unit_top_genes-Unnamed_131
Caption: to various clusters using well-established sets of marker genes (Fig. 3c and Supplementary Data **1**)  Supplementary Data 1

Genes (44): ATP6V1B1, RHCE, RNF150, GLYATL2, ARHGEF33, PPP1R14D, RARRES1, CLU, TPMT, MED24, NFKB2, SLC46A2, CXCL17, MIA, CFB, ZNF616, GTPBP6, MAGED2, CYP2A13, B4GALT7, SLC4A11, TXNRD3, VTCN1, DDIT4L, HSD11B2, ERP27, TMEM213, MANSC1, ALDH1A3, SRRD, SLC5A8, CRYM, ZNF256, ACAT2, LXN, SHMT1, FBXO6, PDLIM1, DDRGK1, SLCO2A1, ANXA3, CSF3, SLC5A1, ZNF14
Column: 41392_2023_1511_MOESM2_ESM.xlsx-E6b_Regulatory_unit_top_genes-Unnamed_132
Caption: to various clusters using well-established sets of marker genes (Fig. 3c and Supplementary Data **1**)  Supplementary Data 1

Genes (48): PGAP1, NUDT7, RCAN1, ALDH3A1, TSC22D2, GNMT, AKR1C2, IRF6, OTUD1, GTF3C1, RHEBL1, FOSB, ATP2B4, RIPK4, SDC2, PSMB4, FBXO41, AQP3, SAFB, UTP3, F11R, PNRC1, HSPA1B, EIF1AY, TMTC3, ARID5A, NFE2L2, KREMEN1, DNAJB4, KDM3A, HSPA1A, HECTD1, TTC21B, LMBRD1, TAF7, NQO1, TRIM13, KIAA1671, PCNX4, GCLC, SF3B1, ORC4, AKR1C3, EDEM2, PRDX1, DUOX1, DSP, DDX3Y
Column: 41392_2023_1511_MOESM2_ESM.xlsx-E6b_Regulatory_unit_top_genes-Unnamed_133
Caption: to various clusters using well-established sets of marker genes (Fig. 3c and Supplementary Data **1**)  Supplementary Data 1

Genes (48): SYP, HEPACAM2, FOXI1, PROX1, SCG3, BSND, HOXB5, CLCNKB, SERPINI1, SEC11C, MMRN1, RINL, CNTNAP2, INSM1, PHGR1, ATP6V1C2, KCNJ6, NRXN1, NPTX1, CACNA1A, PEX5L, JAKMIP1, VGF, BEX1, CLCNKA, ESPL1, ASCL3, DPYSL3, SCN3A, KSR2, SYT1, STAP1, KCNK3, CELF4, IGFBP5, NCAM1, NEB, TCERG1L, TMEM61, AP3B2, SCG5, SCN9A, ADCY1, SPOCK1, PCSK1N, GRP, TMEM178B, ASCL1
Column: 41392_2023_1511_MOESM2_ESM.xlsx-E6b_Regulatory_unit_top_genes-Unnamed_134
Caption: to various clusters using well-established sets of marker genes (Fig. 3c and Supplementary Data **1**)  Supplementary Data 1

Genes (50): ECSCR, PRCP, ADGRL4, ENG, AQP1, RBP5, NRN1, HSPG2, ESAM, COL15A1, NPDC1, EMCN, IGFBP4, SPHK1, SOX18, MEOX1, SPARCL1, RAMP2, SH3BP5, CLDN5, RAMP3, CTHRC1, FAM167B, ACKR1, CFI, OLFM1, CD34, PLVAP, CRIP2, CLEC14A, GIMAP6, HYAL2, VWF, JAM2, CAVIN1, DIPK2B, FKBP1A, ZNF385D, SELP, CD320, GNG11, MMRN2, TSPAN7, IGFBP7, NOSTRIN, ADM5, IFITM3, ITM2A, EGFL7, SNCG
Column: 41392_2023_1511_MOESM2_ESM.xlsx-E6b_Regulatory_unit_top_genes-Unnamed_135
Caption: to various clusters using well-established sets of marker genes (Fig. 3c and Supplementary Data **1**)  Supplementary Data 1

Genes (50): LILRB4, SLC2A6, EMP3, MFSD1, CTSZ, LHFPL2, PIK3AP1, MMP19, ITGB8, GRINA, TDP2, RETREG1, SNX10, SLC29A3, AQP9, ZFYVE28, ACP2, MADD, ABCA1, PRNP, TUBA1C, TFRC, KLHDC8B, OTOA, ACSL1, SCD, CD81, ZNF681, FLNA, CTSL, CORO1C, CTSD, FGR, DSE, APOC1, CTSB, DRAM1, PSAP, MSR1, SOAT1, CD44, SOD2, NR1H3, HAVCR2, GPNMB, DAB2, C5AR1, GM2A, FTL, EMILIN2
Column: 41392_2023_1511_MOESM2_ESM.xlsx-E6b_Regulatory_unit_top_genes-Unnamed_136
Caption: to various clusters using well-established sets of marker genes (Fig. 3c and Supplementary Data **1**)  Supplementary Data 1

Genes (50): ATP6V1G3, CLCNKB, BSND, NGFR, CEL, SCNN1B, CLNK, DMRT2, STAC2, NCALD, GABRB2, AKAP7, HMGB3, PPP1R12B, TMEM61, JAM3, ATP6V1A, SCUBE2, FAM131C, SCN9A, FOXI1, ADGRF5, CFTR, BCL2, BNC2, DGKI, PDE1C, RCAN2, ATP6V1C2, SLC35F3, AMACR, EFHD1, CLCNKA, ADCY5, KLHL23, ANK2, ATP6V0B, HEPACAM2, ASCL3, STAP1, ATP6V0A4, PLK2, NEURL1, ITIH5, RARRES2, SLC43A2, PTGER3, IGF1, FAM24B, RASSF6
Column: 41392_2023_1511_MOESM2_ESM.xlsx-E6b_Regulatory_unit_top_genes-Unnamed_137
Caption: to various clusters using well-established sets of marker genes (Fig. 3c and Supplementary Data **1**)  Supplementary Data 1

Genes (50): IFITM2, CLEC14A, ENG, NOSTRIN, CYYR1, SOX18, ACKR1, PRCP, EMCN, RAMP2, ECSCR, HSPG2, LDB2, NPDC1, IFITM1, CDH5, NRN1, TSPAN7, IGFBP4, HYAL2, CCDC85B, JAM2, HEG1, SPARCL1, CAVIN1, AQP1, SNCG, ADCY4, IGFBP7, GIMAP4, ERG, CCL14, ID3, MEOX1, GNG11, COL15A1, DIPK2B, S1PR1, CLDN5, GIMAP7, CRIP2, BCL6B, VWF, EGFL7, TMEM88, IFITM3, PLVAP, KLF2, ARHGAP29, CD93
Column: 41392_2023_1511_MOESM2_ESM.xlsx-E6b_Regulatory_unit_top_genes-Unnamed_138
Caption: to various clusters using well-established sets of marker genes (Fig. 3c and Supplementary Data **1**)  Supplementary Data 1

Genes (45): RGS1, DKK3, CIRSR, DTNBP1, SUCNR1, GSN, IL10, BTC, TMEM108, PTN, TPM1, TTC33, TIMP1, EMP3, HEPACAM2, PLA2G7, TAT, IL17RB, ANXA4, B3GALT2, EPHA4, FPR3, CCL2, ITPRID1, RGCC, ADH6, TMEM176A, NPL, GUCY1A1, USH1C, BMX, CHAD, HTR3E, GSDME, IL13RA1, SH2D6, HAMP, MAP7, IRAG2, HCK, CRYM, RGS13, CCR5, POU2AF2, AZGP1
Column: 41392_2023_1511_MOESM2_ESM.xlsx-E6b_Regulatory_unit_top_genes-Unnamed_139
Caption: to various clusters using well-established sets of marker genes (Fig. 3c and Supplementary Data **1**)  Supplementary Data 1

Genes (50): CYYR1, GIMAP4, DIPK2B, GIMAP7, ITM2A, GNG11, JAM2, NPDC1, ADGRL4, NOSTRIN, ACKR1, MMRN2, TGFBR3, ID3, RAMP2, CAV1, ENG, VWF, CFI, IFITM3, LIFR, EGFL7, TFPI, ERG, GIMAP1, TSPAN7, AQP1, FKBP1A, RAMP3, ROBO4, IGFBP4, CLDN5, IFITM2, EMCN, ECSCR, VIM, NNMT, LPAR6, GIMAP5, GIMAP6, CCL14, CLEC14A, NRN1, CD93, SPARCL1, ZNF385D, LDB2, TCF4, CAVIN1, SNCG
Column: 41392_2023_1511_MOESM2_ESM.xlsx-E6b_Regulatory_unit_top_genes-Unnamed_140
Caption: to various clusters using well-established sets of marker genes (Fig. 3c and Supplementary Data **1**)  Supplementary Data 1

Genes (48): CLEC6A, FPR1, NFKBIE, PLEK, PPP1R15A, KCNA3, CD48, HBEGF, LCP2, SAMSN1, SLC2A6, CD83, TFRC, IL1B, TNFAIP6, TNIP3, AQP9, G0S2, IL1A, LILRA5, PCOLCE2, CCL3L1, STX12, CCRL2, ICAM1, EGR1, PTGER4, DUSP2, NFKBIA, CXCL3, SRGN, CCL4, PFKFB3, CAMP, INHBA, PLAUR, SLC2A3, CCL3, TNF, THBD, PNRC1, TIMP1, TNFAIP3, ADGRE2, HCK, SNX10, SASH3, BTG2
Column: 41392_2023_1511_MOESM2_ESM.xlsx-E6b_Regulatory_unit_top_genes-Unnamed_141
Caption: to various clusters using well-established sets of marker genes (Fig. 3c and Supplementary Data **1**)  Supplementary Data 1

Paper: PMC10256976 (part 3 of 42)
